Paper: PMC2760353
Source: Rummagene, which extracts columns of genes from supplementary tables. Genes are given as human symbols even where the study used another organism, and not in the table's order.

Column: JBB2009-837170.nxml--Unnamed_2
Caption: was less high without RNA amplification. In most other genes substantially differences were identified (**Table 3**)  Comparison of mean signals and standard deviation (sdv) of genes which were recently described as predictive for lymphatic metastasis in colorectal carcinomas [12], between 31 amplified RNA samples of colon carcinomas and 24 RNA samples of colon carcinomas not amplified prior to microarray hybridizationGeneBCHETRIM14PTHB1HCG4P6ESTTRPM3FSHRBEANHBBP1FLJ11539SIN3BSPAG11ZPBPCDH4CFDP1EFCAB1GLT25D2BAPX1GH1TM2D1CRHR2GLYATATP6V0ECLDN16PGLYRP4FSD1WNT16OR12D3RFPL3KIAA0427CYP2B7P1MPP2ADAM22PRPHUBOX5TBXA2RSLC12A4LOC51236C8orf30ANIBPYTHDC2TNRC6BLARS2SLC35D1COG2FLJ20259EVI1NDUFA8DHX15PSMD6
Genes (43): RFPL3, YTHDC2, FSHR, PRPH, CLXN, CDH4, BBS9, DHX15, SLC12A4, TNRC6B, UBOX5, LARS2, CLDN16, TBXA2R, NKX3-2, OR12D3, TRAPPC9, TRPM3, SIN3B, CFDP1, HGH1, COG2, PGLYRP4, CRHR2, TRIM14, PSMD6, MPP2, ATP6V0E1, GH1, BCHE, WNT16, CTIF, ZPBP, TM2D1, BEAN1, FSD1, NDUFA8, SPAG11B, SLC35D1, GLYAT, COLGALT2, MECOM, ADAM22
